Paper: PMC9315097
Gene lists read by software from the paper's tables and supplementary files (Rummagene). Names were converted to human gene symbols, whatever the organism studied; row order is not kept.

Column: Table_2.xls-Sheet1-AARS1
Caption: The original contributions presented in the study are included in the article/ **Supplementary Material**  Click here for additional data file
Genes (187): ACADM, ACADSB, ACADVL, ACO1, ACO2, ADI1, AIMP1, AKT1, ALDH18A1, ALDH4A1, ALDH5A1, ALDH6A1, AMT, AOC3, ARG1, ASL, ASMTL, ASNS, ASPA, ASRGL1, ASS1, ATF4, B3GALT6, B3GNT8, B4GALNT2, B4GALT7, BAAT, BBOX1, BCAT1, BCKDHA, BCKDHB, BCKDK, CA1, CA11, CA12, CA13, CA14, CA2, CA3, CA4, CA5A, CA5B, CA6, CA7, CA8, CA9, CBS, CDO1, CHIA, CHIT1, CHST1, CHST11, CHST12, CHST13, CHST2, CHST3, CHST4, CHST5, CHST6, CHST7, CLN6, COLQ, CPS1, CSGALNACT1, CTH, DARS1, DCT, DDAH1, DDAH2, DDO, DHPS, DIO1, DIO2, ECH1, ECHS1, EGFR, EHHADH, ETNK1, EXT1, EXT2, EXTL2, FAH, FARS2, FH, FPGS, GAD1, GAD2, GALNT5, GAMT, GATM, GCH1, GCHFR, GCLC, GCLM, GCNT2, GCSH, GGT1, GGT5, GLA, GLCE, GLDC, GLS, GLS2, GLUD1, GLUD2, GLUL, GNE, GNPDA1, GNS, GOT1, GOT2, GSS, GSTZ1, GUSB, HADHA, HADHB, HAL, HAS1, HDC, HGD, HPD, HPRT1, HSP90AA1, HSP90AB1, HYAL4, IDO1, ISCU, KARS1, LARGE1, MARS2, MAT1A, MAT2B, MCCC2, MPST, MSRA, MTHFR, NAGK, NANP, NFS1, NQO1, OAZ1, OAZ2, P4HB, PAH, PCBD1, PEPD, PLOD1, PRG3, PTS, PYCR1, QDPR, RARS1, SARS2, SCLY, SDS, SLC25A15, SLC35A3, SLC3A1, SLC5A7, SLC6A14, SLC6A6, SLC7A2, SLC7A4, SLC7A5, SLC7A6, SLC7A7, SLC7A8, SLC7A9, SMS, SNCAIP, SPHK1, SPR, ST3GAL2, ST3GAL6, SULT1A1, SULT1A2, SULT1B1, SULT1C2, TGFB2, TST, TYR, UAP1, UGDH, UROS, WARS1, XYLT1, YARS1
